Paper: PMC10253053
Gene lists read by software from the paper's tables and supplementary files (Rummagene). Names were converted to human gene symbols, whatever the organism studied; row order is not kept.

Column: healthcare-11-01585.nxml--Molecule; healthcare-11-01585.pdf-1-Unnamed_0
Caption: neurotrophic factor (CTNF), LIF, brain-derived neurotrophic factor (BDNF), and insulin-like growth factor 1 (IGF-1) (**Table 1**)  Astrocyte-derived molecules and their effect on oligodendrocyte precursor cells (OPCs) and oligodendrocytesBDNFCTNFFGF2PDGFLIFIL-1TNFαIFNγIL-6CXCL1
Genes (6): BDNF, CXCL1, FGF2, IL1B, IL6, LIF
